Gene lists read by software from the paper's tables and supplementary files (Rummagene). Names were converted to human gene symbols, whatever the organism studied; row order is not kept.

Genes (19): CASQ2 ADAMTSL3 TOPAZ1 ALB CYP1A1 CDCA7 NFATC1 FOSB BTBD16 CD300H BTNL9 IL21 ZNF385A UBD EFEMP1 SLC6A14 SH2D1A REG3G BARX1
Column: fgene-14-1304638.nxml-TABLE_1-Gene

Genes (356): PARPBP TUBB3 UBE2C SCN11A TRIM66 CXCL5 LAMC3 GRM4 MXRA8 GABRG1 CD79B KLHDC7A SBSN H3C13 TTK SLC7A11 TAF7L OVCH2 UPB1 HSD11B2 SKA1 ADA HEPACAM2 LMOD1 KIR2DL5A PTTG1 TMUB1 CCNB1 KIF11 AZGP1 DEPDC1 IYD CLCA1 LY6D ZNF385B SPINK4 DSP OPTC TRPV1 ARMH2 ST6GALNAC1 CENPN ICOS ROBO3 GZMK C1QTNF12 GRID2IP KRT24 CDCA5 SLC27A6 MYH4 GSTA3 PADI1 LMX1B CDC50B SHCBP1 SOX8 DEFB4A FANCD2 KIFC2 FAM167A MAP7 EAF2 ADGRB1 AGER PCK2 TMEM184A RGS21 IL1B FOXM1 ARHGDIG CCK CFB FBXO5 HTRA3 RESP18 SST MFAP5 MYO3B IL21R PRDM6 SLC34A2 DLGAP5 HS3ST6 EOMES ADRA1B STOML3 CYP3A5 TAFA5 RUMY1 TDRD5 OR2J1 GINS4 BRDT SLC4A1 REG3G SLC28A2 MAP1LC3C EXO1 MIS18A LPL GEN1 MAOB MTFR2 ANKRD1 HOXC4 CADPS TNFSF14 BTLA MASTL COL11A2 H3C2 DHRS9 LEAP2 H2AC11 RRM2 HPD KIF2C LY6K PKD2L1 UGT2A1 TBPL2 DDO TFF3 DMC1 TNNT2 CXXC4 SPON2 PTGDS SMOC2 TOP2A GPAM CTLA4 RHBDL3 CRIP1 MT-ATP6 POLQ SLC7A8 ESCO2 FCRLA LAT CDCA7 ACTC1 IL36RN MFAP4 MMP9 NEK2 ANKS4B SLC25A47 GRIN2B SPP1 ACTG2 IL21 ADH6 ATP6V0D2 GSTA2 CDCA2 F10 FRAT2 NWD2 SOCS3 GAS1 KRT8 ATP12A ACSM5 CENPA PCLAF KCNA6 CATSPERT ELOVL6 CD300H OTOP3 GIMAP8 C2 GLYATL2 DACT2 OR2I1 MT-ND6 CCNB2 MS4A10 SULT1C4 TDRKH SLC6A14 MYL6B PROCR ART4 CAPN13 KCNIP4 LYZ MMP13 LGR5 B3GNT6 ZNF215 PPP1R1C DTX1 ACTN2 CXCL13 MBNL3 BEST2 RADX CDC20 AMPD3 APOA1 RDH16 RASSF5 VILL NRXN3 CIB3 KIF18A FRAT1 CA5A RGS2 IL3RA STXBP5L WFIKKN2 PPY OSTN CSTB C3 GSTM1 ATP6V0C LDB3 GLP2R F7 HJURP TDRD10 SPC25 HBB ASTN1 UBAP1L KCNMB2 CENPE CERCAM AK9 HELLS E2F8 RECQL4 LRFN2 CDO1 CALR3 STRA6 ESRRG TNFRSF11B CHRNA7 GRK1 BIRC5 CCL26 TNFSF8 EGR1 KRT6B H2AC12 DUOXA2 TRIM29 FMO1 FAM169A KIF15 PLPPR1 CDH7 ALB TBX20 ERCC6L MAPK4 ADAMTS16 CPAMD8 CENPQ CBLN2 ELOVL7 MEF2B MKI67 TRAIP IRX3 HAPLN1 SPC24 HCN1 E2F2 COXFA4L2 COL28A1 SPAG5 ALOXE3 GREM1 GNLY CLCA4 UBD PTPRZ1 CENPK MAFB STEAP1 PCK1 DEPDC1B KLK12 FBLN1 LENG9 ARL9 PTGS2 RAB3B CD248 OSR2 TICRR KBTBD11 CYP1A1 WDR64 CKB CRACDL ABCA13 TKTL2 BAIAP3 MT-ND2 FRMD1 TREML2 SPDL1 GIMAP4 CA8 CDK1 CMKLR2 LHCGR CPNE4 NOXO1 ADCY1 MT-ATP8 SCUBE1 FCRL6 SOX10 NR4A3 CALB1 KRT23 PTPRD PLA2G5 LY6E NGEF SEPTIN1 MADCAM1 WFDC2 GIMAP7 ANKLE1 FSTL3 PAX9 GZMB MKRN3 CD300E OTOGL MFSD2A BUB1B TRIM46 BDH1 STRC CELSR3 PERP GTF2A1L NDC80 TECTB SFRP4 ITGB4 SLC25A1 SPACA7 SLC9A3 ORC1
Column: Table1.xlsx-Supplementary_Table_6-List_of_DEGs_curated_from_2_or_more_organizations

Paper: PMC10803631
